Paper: PMC12531222
Source: Rummagene, which extracts columns of genes from supplementary tables. Genes are given as human symbols even where the study used another organism, and not in the table's order.

Column: fgene-16-1653768.nxml-TABLE_3-Gene
Genes (66): TNFRSF9, PLEK, CCRL2, TNFAIP6, CCL7, CEBPB, IL4R, CHST2, IL1B, PPP1R15A, IL18R1, KLF6, PTPRE, GNAI3, NAMPT, SOCS3, PLAUR, IER3, RHOG, F3, CD14, TNFRSF1B, DUSP1, EHD1, CSF3R, IL1A, IRF1, IRS2, ZFP36, SLC2A3, PSEN1, SDC4, CXCL6, ICOSLG, SERPINE1, ICAM1, BTG2, LYN, PIK3R5, IL1R1, PDE4B, CSF2, IL18, IFNGR2, FOSL2, VEGFA, IRF7, FOS, PDGFB, TLR2, MXD1, BHLHE40, TIMP1, NFKBIA, IL6, SERPINB2, ADM, NFIL3, PFKFB3, KYNU, GP1BA, GRB2, CD55, ABCA1, ITGB3, CXCL1

Column: Table2.xlsx-DE_genes_SA_Femals_vs_Control-Symbol
Genes (649): TMEM126A, PRPS1, NRDE2, PLEKHO2, SERF1B, NLRP3, PATJ, RBBP7, MTRFR, RXRA, PTPRE, PLB1, SACS, ARMH2, PPIAL4F, RBL1, MC5R, AQP9, PRMT2IP, EIF2D, RPS29, TTC3, PLK3, TRHDE, BCL3, PLBD1, GLO1, CDC42EP2, LHFPL3, KIF1C, MBD6, ANKRD46, NABP1, CHI3L2, S100A14, TMEM140, PPM1F, RPL24, PPP1R14B, DMAC1, SBNO2, PER3, FFAR2, ANKRD36, FUT8, ZNF583, DAPP1, SLC25A44, MOCS2, CD274, METTL15, CTBS, ABCD2, DENND2D, TCTN2, FBXL5, NHSL2, OR6C3, SIRPA, PPA1, KLHL3, ZNF600, VAPA, PPIAL4E, CASP1, ZNF304, TREML1, HDDC2, FAM135B, MRPS7, CKLF, ANXA4, PDE12, CDR2, EXTL3, PLEKHG4B, ALPL, PSTPIP2, IGSF11, ZNF331, HK2, TNFAIP6, STXBP4, MPHOSPH9, CYP51A1, TMEM186, EPHB1, NSA2, OSCAR, TBC1D2, TECPR2, MXD1, LRRC4, FAM53C, CD3D, SS18L2, PPP1R3B, ECE1, JAKMIP2, ZNF713, NAA20, SAT1, ARSG, AK3, ZNF438, THAP2, RALGAPA2, NUAK2, ST3GAL4, ABCE1, FRY, OSM, CCT4, TENM1, SC5D, DEFB103A, GPR141, GABRQ, HDAC4, CTRL, CSF2RA, PLA2G7, RNF24, UFL1, C1QTNF3, ZNF836, RANBP1, H2BC21, CCDC88B, CSF2RB, NMT2, RICTOR, SORT1, CAMK1D, RASGRP4, STX3, ESAM, TTC39B, CHSY1, LY96, GPAT3, GPR18, OSGEPL1, MRPL39, CDIN1, VASH1, RPL27, LOXHD1, SEMA4A, TDRD12, LPCAT2, CPLANE1, POLR3E, DLG3, CYP4F3, S100A9, LTB4R, SPATA1, ITGAX, MYRFL, BTLA, EEF1B2, ZNF681, HK3, ELOVL7, TRPM2, SH3RF3, ITM2A, TOMM5, STYX, CPD, IFNGR2, PRKAR1A, SKA2, TMEM88, CEACAM5, CREBZF, ENDOU, FCGR2C, PINX1, REM2, NLRC4, CRISPLD2, ITGA3, MMP9, RAB33B, FIS1, ARHGEF3, PITPNA, TSPAN16, IL32, PRPF39, SIRPD, ARHGAP42, TRIM25, GPR180, EIF4A2, NKRF, SRGN, ADAM8, HRH2, KIDINS220, LRRC25, NIFK, RAB3D, CYP4F2, CMC4, HAL, RRAS2, ALDH6A1, LIN7A, ZNF185, IFRD1, SMYD4, CACHD1, SOS2, ARHGAP26, GCC2, ZNF91, TNIK, UTP4, SLFN5, FCGRT, BTBD9, DENND3, ZBTB34, CD96, ACSS2, NUDCD1, PMS1, RADX, CD8A, CD300LF, GIMAP1-GIMAP5, RPS27A, TRIM8, NOP58, LRRC49, LRFN1, LILRA6, UBN1, ICOS, RND3, SFXN5, IRAK3, SRPK1, BACH2, NDEL1, KCNJ2, ACSL1, CD8B, PIK3CD, GAB2, HSF2, MRPL1, ATAD2, LEF1, C5AR2, ZNF502, TLE5, CSNK1A1L, COX11, S100A12, ZNF347, LILRA1, PPP3CC, CIC, CLEC2D, FKBP15, PGM2L1, MORC1, FES, MRPS21, PFKFB4, AFG2A, LDAH, PADI4, MS4A12, VPS9D1, DOK3, DOCK5, RBM47, LCE1F, PYGL, SHPRH, APOBEC3A, MSI2, L3MBTL3, CAPZA2, FCAR, SQLE, LRG1, DNAJC19, CACNA2D2, DRC12, CHST9, GORAB, FAM3C, ABHD12B, GK, HSD17B13, SBDS, PIM3, A2M, ZC3H3, SLC26A8, ANKRD36C, BMS1, PHAX, ADAT2, HLTF, SLC2A3, TK1, AP5B1, CNEP1R1, H4C3, ARL11, FOSL2, BCL6, MRPL40, ARAP1, CLMN, FBL, HSPA6, PANK2, SPRYD7, MME, TAF4B, PRMT1, CMTM2, VRK1, PRAMEF27, F11R, CROT, TRIB1, LDHB, BEST1, METTL18, LILRB3, PACSIN2, COMMD6, SLC12A9, VPS8, OXCT1, CEACAM3, ANKRD13C, TUBGCP5, ECI2, STMN1, TREML2, SPAG16, HPSE, PPCDC, VSIG1, DHRS13, RCN2, CBLB, CKLF-CMTM1, PUM3, ZNHIT6, NFASC, RPS6KA1, MOAP1, LIPA, ETS1, THEMIS2, FAM177A1, TLR8, LMO7, STX10, ARHGAP15, ADRB2, MEGF9, NUCB2, TMEM196, CDC23, PPIAL4G, DEFB124, RPAP2, CD2, MAML3, RPL7A, HYPK, IQSEC1, CENPP, TMEM106B, CEACAM6, SLC22A1, DYSF, NFAM1, OSTC, TRIM32, PTAFR, PHF20L1, TLE3, LAT2, SIRPB1, IMPDH1, HTR7, FTSJ3, HECW1, GAB4, ANKRD36B, GP1BB, CLOCK, NAA15, ZNF639, PLAUR, SIGLEC9, GP1BA, TEX264, TSPYL2, HAUS4, SIGLEC6, ZNF43, ENPP5, WDFY3, PLEKHA1, ZMYND11, ROPN1L, SIGLEC10, RIOK1, FLOT1, RCN3, ASAP1, SPICE1, TARS3, SPN, KRTCAP3, ZNF493, FUBP3, OR52N2, LIMK2, SLC51A, SYK, PEAK3, CENPC, USP11, TRIM21, FLOT2, NR1D2, KLF12, PLSCR1, CHST15, CLYBL, SLC9A8, SH2B2, ITM2C, BIVM, ADAR, RHOH, TOM1, BTBD2, EVL, CASP5, GEMIN5, CD3G, KDM6B, GCA, PLIN5, MTX3, KLRG1, MTUS1, MCTP1, BBS2, TARBP1, UMPS, SLC15A3, PPIL4, TOMM7, SH2D1A, ENOPH1, SKAP1, TMEM91, TMEM117, IL1B, TSLIG3B, BORCS8, TC2N, PHF14, PNO1, CEACAM1, APOBR, FGD4, RAD54B, EHMT2, SERF1A, ZNF594, HCAR2, SLC9A1, MAK16, DSC3, APEX1, LVRN, ELOVL4, SOCS3, SUCLG2, TBC1D19, RNASEH2B, APBA2, FHIP1B, SMDT1, ENPP4, GRN, ALOX5, DIPK1A, AVIL, SLC19A1, TFE3, DYRK2, SLC38A1, WDR89, MRPL9, KCNJ15, ZNF121, WFDC12, GNPNAT1, DOCK10, PELI2, VDR, ADGRE2, PGS1, PRKCH, FAM209B, ZNF548, FCGR1A, SEMA4B, CFAP97, RNASEH1, RBP7, ZNF285, ETAA1, AQP3, SLC2A14, LST1, MBOAT7, SECTM1, RARA, SLC24A4, TOMM70, B4GALT5, SEPTIN9, QRSL1, MYO9B, SIPA1L1, CEACAM4, TNFRSF1A, NME8, PLCG2, SLC49A4, PEBP1, APOL2, MTREX, CD247, MCUB, PDLIM7, HEMK2, SLC16A3, BCL11B, PFKFB3, CCDC50, OR8B12, TKT, SEPTIN1, TSBP1, TRAT1, ZXDA, LEO1, NT5C3B, MGAM, CMAS, MMP25, PPIAL4C, NDUFA12, MTERF4, CTPS1, RABL3, OR52K1, MICAL1, RUBCNL, MANSC1, MSH2, PLA2G4A, HCK, CEP78, NLRP12, NUCKS1, ITGAM, CAMKK2, NDUFAF4, MLLT6, GRB10, RNF19B, NRG1, KIF1B, MTMR3, ADAMTSL4, RCBTB2, ERG28, ADM, DHRSX, BIN1, ADGRG3, NCBP2, JUNB, THEMIS, NOC3L, KRTAP12-2, PLAC8, KLRC4-KLRK1, NIPA1, TMEM204, TP53INP2, ZNF426, ASF1A, LRP10, SUPT3H, RRP7A, ADGRE3, MIDN, PRKACB, RALB, ANAPC1, LCK, CREB5, CASS4, MEI1, ITPRIP, NADK, NCALD, UCHL5, BTNL8, PHF12, ZCCHC4, CSRNP1, CARS1, CLEC4A, FCGR2B, SLCO1B3, PPIL1, RPL27A, RPSA2, SLAMF6, MPP3, NCF4, TALDO1, BCL2L11, TRIM43, RELT

Column: Table3.xlsx-SA_Male_vs_SA_Female-Symbol
Genes (31): UTY, RBMY1F, KDM5C, ABHD15, RBMY1J, RBMY1D, KDM6A, COL6A2, TSPY10, RNF128, FAM222A, KCTD1, ZFY, KDM5D, ZXDA, EIF1AY, PNO1, RPS4Y2, KRT23, RPS4Y1, TSPY1, IQCF3, TSPY3, BTBD2, DDX3Y, TRIM43, SMDT1, KIDINS220, USP9Y, TSPY2, OR8B12

Column: Table6.xlsx-Leading_Edge_IL6_JAK_STAT3-SYMBOL
Genes (40): IFNGR1, TNFRSF1A, IL1B, CCR1, LEPR, IL18R1, TLR2, CCL7, IFNGR2, IL1R2, PIK3R5, GRB2, IL17RB, CBL, CNTFR, IL1R1, REG1A, STAT3, IL13RA1, ACVRL1, LTBR, CSF2, FAS, STAT2, CSF3R, SOCS3, IL17RA, IL6, TYK2, TNFRSF1B, CSF2RB, IL4R, CD14, PF4, IL10RB, IRF9, ITGB3, CSF2RA, IRF1, CXCL1

Column: Table1.xlsx-SA_vs_Control-Symbol
Genes (86): VASH1, FCAR, ZNF681, SLC26A8, PPM1F, TFE3, NUCB2, MRPS21, CCNK, ABHD12B, CEP290, TCF4, SKA2, FGD4, PLBD1, HK3, GRB10, LTB4R, LGALS12, FLOT2, KCNQ5, SUPT3H, PADI4, PRKAR1A, PLB1, GPR18, QRSL1, THEMIS2, PPP1R14B, PFKFB3, ALDH2, CLMN, CAMK1D, CD3G, MCTP1, FCGRT, NDE1, CSNK1A1L, CD93, CD2, DHRS13, GPR141, MTUS1, SIGLEC8, CYP1B1, PGS1, TSPYL2, SBDS, F5, ALOX5, TOM1, SLC12A9, SORD, FOSL2, QSOX1, RAB3D, SORL1, FES, RCN3, RAB43, PACSIN2, HK2, FRY, ADAM20, GSN, MYO9B, GAS7, ENOPH1, ABCE1, DOK3, IMPDH1, ATG16L2, LSMEM1, RPS6KA1, TRIM8, H6PD, CACHD1, RAB33B, IRAK3, BICD2, MANEA, HCK, CAMKK2, ITGAM, CARS1, SIGLEC9

Column: Table5.xlsx-Leading_Edge_TNF_alpha-SYMBOL
Genes (90): FOSL2, SERPINB8, ICOSLG, IER2, SOCS3, NR4A2, ETS2, ZC3H12A, JUNB, IFIT2, KLF10, SERPINB2, EHD1, BMP2, TNFRSF9, IL18, TNFAIP6, NFE2L2, BCL3, CEBPB, ZFP36, CCRL2, RNF19B, GADD45B, BCL2A1, IL1A, LITAF, SDC4, SERPINE1, NFAT5, GADD45A, SLC16A6, PTPRE, ABCA1, TAP1, FOSL1, FOS, IL1B, MARCKS, ICAM1, VEGFA, TNFAIP2, BTG2, G0S2, BCL6, F3, PFKFB3, IRS2, SLC2A3, IFNGR2, PTGS2, IER3, CEBPD, TRIB1, DRAM1, CXCL6, PLAU, NFKB2, NFKBIE, SAT1, DUSP1, PPP1R15A, KDM6B, TNIP1, SGK1, IRF1, SOD2, NFKBIA, BHLHE40, CXCL1, F2RL1, CSF2, KYNU, KLF6, JAG1, PDE4B, SNN, IL6, PLAUR, DENND5A, PLEK, MCL1, CFLAR, NFIL3, B4GALT5, PLPP3, TLR2, NAMPT, MXD1, STAT5A

Column: Table7.xlsx-Leading_Edge_Inflammatory_resp-SYMBOL
Genes (86): EREG, TNFSF15, FPR1, GP1BA, SELE, NFKBIA, TACR1, MEFV, P2RY2, IL1B, F3, IL18RAP, PDE4B, SLC31A1, KLF6, EIF2AK2, BEST1, IRF1, IL1A, TNFRSF1B, BDKRB1, PTPRE, TLR2, PTGIR, PTAFR, CCRL2, MXD1, AQP9, NAMPT, OSM, LPAR1, MARCO, RHOG, SLC28A2, HAS2, ITGA5, RNF144B, FFAR2, PROK2, NMI, IL4R, GABBR1, ABCA1, C5AR1, TLR1, BTG2, PSEN1, ADM, NOD2, ITGB3, PCDH7, IL6, IFNGR2, SERPINE1, SLC7A2, SELL, HIF1A, TIMP1, GNAI3, SCARF1, ICAM1, PIK3R5, CD14, KIF1B, SLC31A2, PLAUR, ICOSLG, CCL7, CHST2, IL18, TNFSF10, CD55, NDP, IL1R1, SCN1B, LYN, TNFRSF9, IL18R1, ADGRE1, CSF3R, KCNJ2, CXCL6, IRF7, TNFAIP6, NLRP3, IL15

Column: Table8.xlsx-Hub_Genes-Gene_Symbol
Genes (353): PPP1R3B, USP32, ACSS2, ZNF106, GMPR2, SLC6A6, PBX2, HSDL2, SRPK1, PSEN1, RNF24, RARA, STK40, IL1B, GRB2, SRGN, PGS1, EVI5, ITGAX, GCA, SEC14L1, SEMA4B, CCNJL, RASSF2, GLT1D1, HCK, ACSS3, DOK3, PREX1, TALDO1, PRKAR1A, ABTB1, ABCA13, C1RL, LITAF, NPL, PITPNA, SLC2A14, SPI1, ARHGAP9, ATP6V0B, ACAP2, CYP4F2, ENTPD1, AVIL, STEAP4, NAMPT, JUNB, TNFRSF1A, MCTP1, SYK, CTBS, NHSL2, ZNF438, DYSF, H3-3A, TLR8, MBOAT7, ST3GAL4, CCPG1, SNX11, MPZL3, ELF2, RCN3, NUMB, CEP295NL, SLC8A1, RXRA, RGS14, SLC2A3, MEGF9, ACTN1, ALOX5, CFLAR, FBXL5, PPIF, THEMIS2, RPS6KA1, MAP2K4, PFKFB4, PRKCD, SPAG9, RCBTB2, OSER1, STX3, TADA2B, BASP1, CKLF, RBM47, ATXN1, PYGL, KIF1B, PPP1R12B, MINDY1, DENND3, KCNJ2, TRIM8, MAP4K4, SYNJ1, ALPK1, THOC5, BIN3, RAB31, MSRB1, RNASEL, DNTTIP1, PROK2, PIP4P2, DHRS12, PPP4R1, KIAA0825, CPPED1, FPR2, MARK2, SLC22A1, KIF13A, TNFRSF10C, SDCBP, SPOPL, DEF8, PELI2, PTGS2, EPHB1, IL6R, NIBAN1, ATP6V1B2, HAL, VSIR, TM6SF1, ALPL, SLC16A3, DOCK5, CR1, ELOVL5, KLHL21, MAP3K5, NCF2, LILRB3, CHST15, IFNGR2, ANKRD13A, FCGRT, OSBPL2, TMEM120A, IFRD1, ZFYVE16, B4GALT5, ST20-MTHFS, ROPN1L, CHSY1, RTF2, EXTL3, RIT1, TBL1X, LSMEM1, PANK2, CPD, CXCR1, RP2, SLC40A1, HSPA6, NABP1, KIAA0232, LBR, RNF130, DENND5A, CSAD, CMTM6, PELI1, GK, PPP1R3D, HMGCR, KLHL2, RNF149, IFNGR1, ASAP1, ZBTB34, VASP, CXCR2, WDFY3, GNG10, ATP6V1A, STAT5B, TKT, BCL6, MSL1, TBXAS1, ITPRIP, RNF19B, SOS2, NARF, CNEP1R1, UBXN2B, SERPINA1, PHC2, RTN3, TECPR2, FUT7, NRDC, PLXNC1, DENND10, NPTN, REPS2, F11R, CASP4, AMN1, ACOX1, BST1, BTBD10, RAB3D, RBPJ, DNAJC25-GNG10, FHIP2A, ARAP1, SLC22A15, RRM2B, ADGRG3, TAOK1, RAB11FIP1, SORL1, OAZ2, MXD1, SAMD8, NPEPPS, PICALM, HYCC2, SLC15A4, LIMK2, SIPA1L1, H1-6, ORAI2, DHRS13, LRP10, XPO6, VMP1, APOBEC3A, NFE2, GPAT3, DNAJC3, KCNJ15, APBB1IP, IPMK, CYP4F3, GNB2, MTHFS, CDC42EP2, NFIL3, MAPK14, NRBF2, RYBP, CYRIB, HTATIP2, KCNE3, KDM4B, PPP1R14B, TDP2, RAF1, FRY, PFKFB3, HSPA1A, LPGAT1, IMPDH1, BTNL8, RASSF3, AREL1, TMCC3, CPQ, ACSL4, PTPRE, DAPK2, PGD, S1PR4, ACSL1, PPM1F, FLOT2, ZBTB18, H2AC6, RALB, NDEL1, QKI, USP4, LYN, UBN1, C3orf62, COP1, SLC12A9, CSF2RB, SIGLEC9, PISD, SEL1L, SOD2, ACP3, IL1RAP, CRISPLD2, NLRP12, APAF1, WWP2, QPCT, LRRK2, SBNO2, PPCDC, CR1L, MME, DSC2, CD46, CPEB4, PAK1, AQP9, CEP19, ST6GALNAC2, RGS2, LIN7A, MYO1F, EGLN1, CMTM2, LAMP2, SUSD6, PHF12, ZSWIM6, RAPGEF2, CYB5R4, LY96, SLC12A6, MEFV, JAML, IL17RA, VCPKMT, CSNK1A1L, KRT23, INKA2, ARHGAP26, RCOR1, OSBPL11, LRG1, SLC22A4, AGO4, PACSIN2, SLCO3A1, ADAM8, SLC31A2, DCP2, REM2, RNF111, C9orf72, FPR1, MCTP2, FRAT1, PPP1R15A, VNN2, NSFL1C, TLR1, ADGRE5, IGF2R
